Paper: PMC9381293
Source: Rummagene, which extracts columns of genes from supplementary tables. Genes are given as human symbols even where the study used another organism, and not in the table's order.

Column: JIR2022-7073472.nxml--Cytokines
Caption: 22, and 28; CXCL10; CCR4, 5, 8, and 10; VEGFA; TNFRSF6B; TGFB1; and TNF (**Table 2**)  Correlation analysis between PRC1 and cytokines in LIHCCorIL1BIL2IL6IL10IL17AIL18TNFRSF6BTGFB1TNFVEGFACXCL10CCL1CCL5CCL17CCL18CCL20CCL22CCL28CCR4CCR5CCR8CCR10
Genes (22): CCL18, CCL17, TGFB1, IL1B, CCL1, VEGFA, IL6, CXCL10, CCL5, CCL28, CCL22, TNF, IL18, CCR4, TNFRSF6B, CCR5, CCR10, IL2, IL10, IL17A, CCL20, CCR8
